Paper: PMC4845717
Gene lists read by software from the paper's tables and supplementary files (Rummagene). Names were converted to human gene symbols, whatever the organism studied; row order is not kept.

Column: main.nxml--Gene
Caption: disease presentation in 11 of the individuals without a molecular diagnosis from targeted NGS (**Table 9**)  Clinically Relevant Variants Identified by Whole Genome Sequencing That Were Not Detected by Targeted Next-Generation Sequencing TestingPCDH15MERTKGPR98USH2ARPGRIP1ABCA4PDE6BCRXTRPM1
Genes (9): RPGRIP1, USH2A, ADGRV1, MERTK, ABCA4, TRPM1, CRX, PCDH15, PDE6B
